Paper: PMC12326142
Source: Rummagene, which extracts columns of genes from supplementary tables. Genes are given as human symbols even where the study used another organism, and not in the table's order.

Column: CLT2-15-e70081-s001.docx-1-Gene_symbol
Genes (20): CDH24 CNGB1 COMP DNAJC19 DTYMK FXR1 HOXC13 ING5 LHX1 LRRC36 MATCAP1 MTCL3 NPVF PDZD7 PLCZ1 RBPJL SCO1 SMARCC2 TSACC ZNF608
